Paper: PMC9218658
Gene lists read by software from the paper's tables and supplementary files (Rummagene). Names were converted to human gene symbols, whatever the organism studied; row order is not kept.

Column: ADVS-9-2106063-s001.xlsx-Table_S3-Unnamed_2
Caption: S2A, Supporting Information. According to the expression of the canonical markers (Figure 1C–E; Table **S3**)  Supporting Information  Click here for additional data file
Genes (22): BBS9, C12orf57, CNOT11, SUPT20H, NUCLEOLIN, C2, PLAC8, POLR3H, CD82, C9, CDK5RAP1, C3, CKLF, C6, TBL1XR1, POLR3F, POLR3G, C7, POLR3E, C4A, MIEN1, C5

Column: ADVS-9-2106063-s001.xlsx-Table_S6-Unnamed_3
Caption: S2A, Supporting Information. According to the expression of the canonical markers (Figure 1C–E; Table **S3**)  Supporting Information  Click here for additional data file
Genes (172): NECTIN1, TNXB, NRG1, CD226, HLA-B, COL9A2, TNFSF10, TNC, OSM, CTSG, THBS1, COL4A2, HLA-DQA1, FLT3LG, CDH5, PTN, SEMA3F, HLA-C, ANGPTL2, CCL19, BAG6, CD6, CCL5, HLA-DMA, NAMPT, MDK, ADGRE5, WNT5A, IL6, COL4A5, ANGPT2, LAMA2, EFNB1, CXCL16, CD40LG, LCK, ANGPT1, CD96, PDGFA, CD34, CSF1, ANXA1, LAMB3, NECTIN3, TNFSF13, FGF2, GRN, HLA-DQA2, COL4A1, LAMA4, LAMB1, HLA-DOA, LAMA3, CD69, CSPG4, MPZL1, HLA-DPA1, SEMA7A, CCL14, IGF1, HLA-DRA, APP, HGF, EREG, HLA-E, SEMA4A, ICAM1, GAS6, JAG1, OCLN, COL1A1, AREG, SEMA3E, ICAM2, CXCL3, FN1, TGFA, HLA-DRB1, COL6A2, TNFSF13B, LAMC3, EFNB2, EFNA1, SEMA6A, HLA-DOB, CCL11, IL16, PTPRC, CD274, ESAM, CCL20, PDGFB, HBEGF, CXCL2, LGALS9, ITGB2, CD86, CXCL12, SELPLG, SEMA4C, JAG2, HLA-DQB1, MIF, LIF, HLA-DRB5, WNT5B, DSG2, COL4A6, CLEC2D, PDGFC, TNFSF14, C3, CSF3, ALCAM, SEMA3C, SELL, HLA-A, TNFSF12, ENTPD1, THY1, KITLG, COL1A2, HLA-DMB, CXCL8, FCER2, LAMA5, COL6A3, GDF15, CDH1, IL1A, PDGFD, SEMA4D, JAM2, VEGFA, CLDN11, RETN, HLA-DPB1, TNF, JAM3, ADM, ICOSLG, ANGPTL4, VEGFB, CD99, CXCL1, FGF7, PTPRM, LAMC1, TGFB3, NECTIN2, CADM3, IL10, HLA-F, EFNA5, LAMB2, CCL2, VEGFC, LAMC2, PROS1, TIGIT, NEGR1, F11R, PVR, CD46, NCAM1, GZMA, CLEC2B, THBS2, SEMA6B, COL6A1, SELE, PECAM1

Column: ADVS-9-2106063-s001.xlsx-Table_S6-Unnamed_4
Caption: S2A, Supporting Information. According to the expression of the canonical markers (Figure 1C–E; Table **S3**)  Supporting Information  Click here for additional data file
Genes (134): CD72, FZD4, TGFBR2, F2RL1, ACKR1, NEGR1, EGFR, FLT1, AXL, MRC1, NOTCH3, CD40, CD99, TNFRSF14, SPN, CD226, KLRK1, CADM3, FZD6, CLDN11, NECTIN2, LTBR, NOTCH1, FGFR4, EPHB4, CSF1R, ICOS, OCLN, PDGFRB, FLT3, CD34, CD74, NCAM1, CTLA4, MET, CD44, CD28, ICAM1, VCAM1, ACKR3, SORT1, SDC3, GLG1, CDH5, PDCD1, CD36, PLXNB2, FGFR3, NUCLEOLIN, PDGFRA, CEACAM1, FZD7, TNFRSF13C, FPR2, PTPRM, IL1R2, SDC2, TNFRSF10A, PLXNA2, HAVCR2, FGFR1, CXCR4, KLRC2, CDH11, PECAM1, PTPRC, CXCR2, CD8B, ADORA2A, CD96, CSF3R, EPHA2, CCR4, ALCAM, ESAM, CAP1, KLRB1, CD8A, FZD1, CDH1, TIGIT, CALCRL, ICAM2, F11R, CD4, LILRB3, MCAM, NOTCH2, SDC4, TNFRSF1A, CD55, TEK, CD6, PLXNC1, JAG1, KIT, PILRA, NECTIN1, SDC1, NECTIN4, TNFRSF1B, PODXL, JAM2, CCR6, INSR, MPZL1, ITGAL, EPHA3, FPR1, CXCR6, SELL, ADORA2B, CCR7, CD47, ERBB3, TLR4, SELE, SELP, NOTCH4, PARD3, PLXND1, C3AR1, JAM3, F2R, TNFRSF12A, LRP1, TNFRSF13B, PVR, F2RL3, IGF1R, NCR3, EPHA7, KDR, DSC3

Column: ADVS-9-2106063-s001.xlsx-Table_S6-Unnamed_8
Caption: S2A, Supporting Information. According to the expression of the canonical markers (Figure 1C–E; Table **S3**)  Supporting Information  Click here for additional data file
Genes (63): PTPRM, PTN, MIF, SELE, F11R, CD226, PECAM1, FCER2, TIGIT, FN1, EGF, FLT3, ESAM, CD34, CD40, ADGRE5, ENTPD1, CD99, IL16, GRN, KIT, SELPLG, CHDH, IL6, PROS1, THY1, IL1A, CDH1, CALCR, TNFSF10, TNFSF12, APP, TNF, LCK, THBS1, CD274, IL10, CD96, TNFSF14, PTPRC, SELL, CD86, CSPG4, IGF1, CD46, ITGB2, VEGFA, LIFR, CDH5, CRYGC, CD6, SEMA3F, NCAM1, ICOS, ALCAM, TNFSF13B, PVR, CSF3, MPZ, OCLN, OSM, HGF, NAMPT
